Paper: PMC7955088
Source: Rummagene, which extracts columns of genes from supplementary tables. Genes are given as human symbols even where the study used another organism, and not in the table's order.

Column: 41598_2021_84708_MOESM1_ESM.xlsx-Supplementary_Table_3-Unnamed_1; 41598_2021_84708_MOESM1_ESM.xlsx-Supplementary_Table_3-Unnamed_18
Caption: carried an EZH2 mutation at the time of diagnosis (27 mutations in total, Fig. **1**)  Supplementary Figures
Genes (228): ABRACL ACTR1B ADA ADGRD1 ADTRP AFF3 AIF1L AKAP13 AKAP6 AKT3 ALDH1A2 ANKHD1 ANKRD29 ASAP2 ASS1 ATF5 ATP5MC1 ATXN1 BUB1 C1orf115 C2CD2L CA1 CA2 CACHD1 CALD1 CALM3 CAMK1D CAP2 CASP6 CCDC3 CDC16 CHCHD7 CHD7 CHPF CHST3 CLCN4 CLPB CMPK2 CMTM8 CNKSR3 CNN3 COL1A2 COL4A5 COL6A1 COTL1 CPXM1 CREB5 CRYBA4 CYP26A1 DENND11 DHRS4 DHRS4L2 DMTN DNAJB1 DOCK3 DOCK5 DPYSL5 EEIG1 EIF3E ELOVL2 ELOVL5 ENAH ERO1B FABP6 FAM229A FAM229B FARP1 FERMT2 FEZ1 FHL1 FMNL2 FNDC3A FOXC1 FOXD1 FZD7 GATA6 GCNT1 GDF15 GJC1 GMFG GNAZ GNB4 GNG12 GNG7 H2BC4 HMGB3 HMGCS1 HOXC13 HOXD4 HOXD8 HSP90AA1 HSPA1A HSPA1B INHBE INSR JAZF1 KHDRBS3 KLHL13 LAMC1 LGMN LUZP4 MAGI1 MAPK4 MAPKAPK3 MBOAT2 MCOLN3 MGAT4A MME MPP7 MRPL16 MS4A3 MS4A4A MTUS1 MVB12B MYEF2 MYO5A NCK2 NEO1 NOTCH2 NPAS2 OAZ2 OSBPL1A PABPC1L PALLD PAQR8 PCNX1 PDK3 PERP PHF19 PIR PLA2G12A PLAG1 PLAT PLEKHA7 PLS3 PNCK POPDC3 PPIC PPM1K PRKAG2 PRKCZ PROX1 PSMB9 PTPN14 PTPRU RAP2A RASA3 RASSF8 RBM41 RBMS1 RFLNB RFTN1 RHOU RNF182 ROBO3 RPL28 RPL36A RTKN2 S100P SAMSN1 SASH1 SATB1 SELENOW SEMA6A SESTD1 SH3BP4 SH3D19 SH3GL3 SH3KBP1 SH3RF3 SIRPA SLC40A1 SLC43A3 SLC7A2 SMCO4 SMO SOX4 SPATA13 SPATA2L SPECC1 SQLE SRSF8 SSTR2 SSX1 SSX2B SSX3 SSX4B STK17A STK39 STX3 TANC1 TANC2 TBX2 TC2N TEC TENM3 TESK2 TEX19 TFRC TMEM132A TMEM141 TMEM170B TMEM65 TNFSF9 TOP2A TPD52 TRIB2 TRIB3 TRIO TROAP TSPAN33 TSPAN9 TTC39C UACA UBE2E1 UBE2E2 VGLL4 WASF1 WASF3 WDFY3 ZBTB10 ZBTB18 ZBTB7B ZC3H8 ZDBF2 ZDHHC2 ZNF516 ZNF618

Column: 41598_2021_84708_MOESM1_ESM.xlsx-Supplementary_Table_4-Unnamed_8
Caption: carried an EZH2 mutation at the time of diagnosis (27 mutations in total, Fig. **1**)  Supplementary Figures
Genes (561): AASS ABCD3 ABLIM1 ABRACL ACACA ACAD8 ACADM ACADS ACBD7 ACOT7 ACOT9 ADA ADAM10 ADD2 ADISSP ADSS2 AFDN AGPAT5 AHCY AHSA1 AHSG AIF1L AKAP13 AKT3 ALDH16A1 ALDH1A2 ALDH5A1 ALG13 ALG5 ANAPC10 ANK1 ANO10 ANXA5 ANXA6 AP2S1 AP3S1 APRT ARAP1 ARFRP1 ARHGEF10 ARHGEF16 ARIH2 ASS1 ATAD2B ATG4C ATG5 ATOX1 ATP1A1 ATP1B3 ATP5F1B ATP7B ATXN2L AURKB BAG5 BCAT1 BHLHE40 BIRC5 BIRC6 BLMH BLTP3A BNIP1 BPGM BRD8 BSDC1 BUB1 C2CD2L CA1 CA2 CALD1 CAMK1D CAMK2D CARMIL1 CARS2 CASP7 CASP8 CAT CCDC124 CCNDBP1 CCT6A CD46 CD58 CDC34 CDC42BPB CDC42EP4 CDC42SE2 CDCA2 CENPC CENPF CERS4 CFDP1 CFL2 CHCHD2 CHD1 CHD7 CHMP3 CHTF18 CHTOP CIAO1 CIT CKAP4 CKAP5 CKB CLCN7 CLGN CLUH CMAS CMIP CNN1 CNN3 COLGALT2 COMT COTL1 CPSF7 CRTAP CRYZ CSNK1D CTH CTPS1 CTSZ CUEDC2 CXorf38 CYRIB DAB2 DARS2 DBN1 DCPS DCTD DDAH2 DDB1 DDX47 DDX6 DECR1 DECR2 DKC1 DLG1 DLGAP5 DNAAF2 DNAJC1 DNAJC13 DNAJC6 DNASE2 DNMT3A DNMT3B DOCK7 DOK3 DPH5 DPYSL2 DRG2 DSG2 DTD1 DUSP23 DYSF ECI1 EDARADD EDC3 EED EEF1A1 EEF1G EEF2 EIF2B3 EIF3B EIF3C EIF3F EIF3I EIF3L EIF4A2 EIF4G1 ELOVL5 EML2 EML4 ENO1 ENO3 EPB41 EPPK1 EPRS1 EPS15L1 ERLIN2 FABP5 FABP6 FAM91A1 FASN FASTKD1 FASTKD2 FBXO3 FERMT2 FHIP2A FHL1 FHL2 FKBP4 FN3K FOXK1 FUBP1 FURIN FUS FYTTD1 GABARAP GADD45GIP1 GALK1 GALNT12 GALNT2 GATA1 GCA GDPD1 GFUS GINS1 GINS4 GLE1 GLUL GLYR1 GMDS GMFB GMNN GNAS GNB1L GNG12 GOLGA7 GOLPH3 GON7 GPN3 GSPT2 GSS GSTM2 GTF2H1 HACL2 HADHB HAUS1 HDAC7 HEBP2 HEMGN HIBADH HIKESHI HMCES HNMT HNRNPM HNRNPR HNRNPUL1 HNRNPUL2 HOOK1 HPRT1 HSCB HSD17B10 HSP90AA1 HSP90AB1 HSPA4L HSPA8 HSPB1 HSPH1 IFIH1 IFT27 ILF3 INCENP INTS7 IPO5 ISOC2 JMJD6 JPH1 JUP KAT8 KDM4A KIF20A KIF2A KIF2C KPNA2 KPNB1 KSR1 KXD1 LAMTOR2 LAMTOR3 LANCL3 LDB1 LHPP LIN7C LONP1 LONP2 LPIN1 LRRC8D LRRK1 LTA4H LUZP1 LYPLA1 MACF1 MAGEC1 MAGED2 MAGI1 MAN2C1 MAP1A MAP2K4 MAP7 MAPK14 MAPKAPK2 MAPKAPK3 MAPT MARCKSL1 MARS2 MAT2B MBD2 MBD4 MCCC1 MCCC2 MCMBP MCU MDN1 MGST1 MND1 MOB2 MOCS2 MPP7 MRPL38 MRPL46 MRPL51 MRPS12 MRPS7 MT-ATP6 MT-ATP8 MT-CO3 MTA2 MTDH MTFR1L MTHFR MVP MYEF2 MYH10 MYO5A NAA35 NACAD NARS2 NBAS NCAPG NCAPH NCBP3 NCK1 NCK2 NCKAP1L NDC80 NDRG1 NDUFAF4 NECAP2 NFASC NFS1 NHP2 NIT2 NOB1 NOP10 NOSIP NPEPPS NR2C2AP NSDHL NT5C2 NUCB1 NUDC NUDCD3 NUF2 NXN OAS3 OCRL OGA OGFOD1 OPTN OS9 OSBP OSTC PAK2 PARD3 PAWR PBDC1 PBK PC PCBD2 PCBP1 PDCD6 PDCL PDE6D PDK3 PDPR PDXDC1 PEPD PEX14 PFDN1 PFDN5 PGRMC1 PHACTR4 PI4K2A PINX1 PIR PKLR PLEKHA7 PLIN2 PLK1 PLOD1 PLS1 POLR1C POLR3A POMP PON2 PPA2 PPFIA1 PPIC PPIL3 PPM1H PPP1R12A PPP1R14C PPP1R9B PPP2R2A PPP4R3B PPP6R3 PREB PREP PRPF4 PSAP PSIP1 PSPH PTBP3 PTGR1 PTK2 PTPN7 PURB PYGB QTGAL QTRT1 RAB3IP RAC3 RAD50 RAI14 RALBP1 RALGAPB RANBP10 RAP2C RAVER1 RBM34 RBM42 RBMS1 RENBP REPS1 RFC1 RGS10 RHEB RIOK2 RIOK3 RIPK1 RNF114 RNF40 RNPC3 ROCK1 ROMO1 ROR2 RPS15 RPS21 RPS27L RPS29 RRAGC RTCA RUFY3 RWDD1 RWDD4 SAAL1 SAMHD1 SAR1A SBDS SCAMP1 SCGN SCP2 SEMA7A SEPTIN9 SFSWAP SGTB SH3BGRL SH3PXD2B SINHCAF SKA1 SLC25A10 SLC25A21 SLC25A6 SLC35F6 SLC43A1 SLK SMAD4 SMAP2 SMARCC1 SMARCE1 SMIM13 SMIM20 SMIM24 SNTA1 SOD2 SORD SPAG9 SPART SPATS2 SPECC1 SRPK1 SRPK2 SRSF5 SRSF9 STAG2 STRN4 STT3A STX17 STX3 STXBP1 SUGT1 SULF2 SUPV3L1 SYAP1 SYF2 TACC3 TALDO1 TAOK3 TAPBP TARS1 TBC1D23 TBC1D4 TCEA1 TCOF1 TEX10 TGFB1 THEM4 TIGAR TMBIM6 TMEM141 TMEM65 TMLHE TOM1L1 TOP2A TPD52 TPP1 TPST2 TPX2 TRAPPC5 TRIM38 TSR1 TTC38 TTI1 TUBB2B TXN TXNIP UBA6 UBE2E1 UBE2O UBQLN4 UCK2 UNC119 UQCC6 USE1 USP48 VAMP7 VARS1 VAV2 VPS18 VWA8 WDR7 WRNIP1 XPO5 XPR1 XRCC4 YTHDC2 ZBTB10 ZC3H4 ZDHHC13 ZNF521 ZW10 ZWINT
